Source: Rummagene, which extracts columns of genes from supplementary tables. Genes are given as human symbols even where the study used another organism, and not in the table's order.

Genes (2181): AAGAB AARS2 ABCB9 ABCD4 ABCF2 ABHD11 ABHD13 ABHD14B ABHD3 ABR ABTB2 ABTB3 ACACB ACAD8 ACAP3 ACBD4 ACD ACO1 ACOT9 ACP1 ACSF2 ACSL3 ACSM3 ACTB ACTL6A ACTMAP ACTN4 ACTRT3 ADA ADAM19 ADAMTS10 ADAR ADARB1 ADGRG1 ADGRG6 ADGRL1 ADH5 ADISSP ADM ADORA2B ADPRM ADRM1 ADSS2 AFAP1L2 AFG1L AGBL5 AGFG2 AGL AGRN AHCYL2 AHNAK2 AIDA AKAP11 AKAP7 AKIRIN2 AKR1B1 AKT1S1 ALCAM ALDH1A3 ALDH1B1 ALG10 ALG10B ALG9 ALKBH1 ALKBH5 ALKBH8 ALS2 AMDHD2 AMOTL2 ANAPC10 ANAPC15 ANAPC5 ANGEL1 ANKIB1 ANKMY2 ANKRD18A ANKRD27 ANKRD33B ANKRD36 ANKRD49 ANKRD54 ANKS1A ANKZF1 ANO5 ANXA1 ANXA5 ANXA8 AP1S2 AP1S3 AP3D1 AP4S1 APBB1 APBB1IP APOH APOL1 APOL2 APOOL APRT AQP3 ARAP2 ARF4 ARFIP1 ARHGAP1 ARHGAP18 ARHGAP32 ARHGAP42 ARHGDIA ARHGEF7 ARID1A ARID3A ARL13B ARL4D ARL5B ARL6IP1 ARL6IP5 ARMC7 ARMC9 ARPP19 ARRDC3 ASAP3 ASCC3 ASF1A ASPHD2 ASPM ASPNAT ASPSCR1 ASTN2 ATAD1 ATAD2 ATAD5 ATF4 ATG12 ATG13 ATG2B ATG7 ATIC ATL2 ATL3 ATP11A ATP11C ATP23 ATP5MC3 ATP5MG ATP5PO ATP6V0B ATP6V1D ATP6V1G1 ATP7B ATPAF2 ATRIP ATRX ATXN2 AUP1 AURKA AURKAIP1 AXIN2 AZI2 B3GAT3 B3GNT2 B4GALNT1 B4GALT5 B4GALT7 BACE2 BACH1 BAG6 BAHCC1 BAIAP2 BAIAP2L1 BARD1 BATF2 BAX BAZ1A BBIP1 BBS10 BBS12 BBX BCAM BCAR1 BCAT2 BCKDK BCL2L1 BCL2L13 BCL2L15 BCLAF1 BCOR BCR BCS1L BET1L BHLHE40 BICD1 BICDL1 BIRC2 BIRC3 BLCAP BLMH BLVRB BLZF1 BMP1 BMPER BMPR1A BNIP3 BOD1 BOP1 BPGM BRAF BRCA2 BRCC3 BRD1 BRD3 BRI3 BRIP1 BRWD1 BRWD3 BTBD1 BTBD6 BTG1 BTNL9 BUB1 BZW2 C11orf86 C12orf57 C1orf21 C21orf58 C2CD2 C2orf42 C4orf46 C5orf34 C9orf72 C9orf78 CA11 CA8 CAAP1 CAB39L CABIN1 CABYR CACNA1D CACNG4 CACNG6 CACNG8 CACTIN CAD CALCOCO2 CALD1 CALM1 CAMKK1 CAMSAP1 CAND1 CAPS2 CARD6 CARM1 CASP1 CASP4 CASTOR2 CAV1 CAV2 CAVIN1 CAVIN2 CBFB CBX3 CBX6 CCAR1 CCAR2 CCDC134 CCDC18 CCDC32 CCDC43 CCDC69 CCDC77 CCDC86 CCDC88C CCL2 CCN1 CCNE2 CCNF CCNG1 CCNJ CCNK CCNQ CCNT1 CCPG1 CCT4 CD164 CD274 CD2AP CD38 CD47 CD83 CD99L2 CDAN1 CDC16 CDC20 CDC73 CDCA4 CDH24 CDK2AP2 CDK4 CDK5R1 CDKL5 CEACAM19 CEACAM6 CEBPB CEBPD CELSR1 CELSR3 CENPP CEP135 CEP15 CEP19 CEP57L1 CEP68 CEP70 CEP72 CEP76 CEP85L CEP89 CEP95 CERK CERS5 CERS6 CERT1 CFAP36 CFH CGGBP1 CHCHD5 CHD3 CHD8 CHD9 CHMP2B CHMP4C CHMP5 CHPT1 CHRAC1 CHST14 CHSY1 CIBAR1 CIC CISD2 CITED4 CKAP2 CKAP4 CLCN2 CLDN1 CLDN12 CLEC2D CLHC1 CLIC4 CLMN CLNS1A CLPTM1 CLSTN1 CLTA CLU CLUH CMC2 CMPK1 CMTM3 CMTR1 CNOT12 CNOT8 CNPY3 CNTNAP3 COBLL1 COL18A1 COL27A1 COL4A2 COL4A3 COL5A1 COL5A2 COL7A1 COMMD6 COPB2 COPRS COPS8 COQ10B COQ4 COX20 COX6A1 CPEB2 CPM CPNE2 CRAT CRCP CREB3L2 CREB5 CREG1 CRIP2 CRISPLD1 CRK CROT CRPPA CRTAP CRY1 CSGALNACT2 CSNK1D CSNK1E CSNK1G1 CSNK1G2 CSPP1 CSTF3 CTNNBL1 CTNND1 CTSD CTSL CTSO CTSS CUL4B CUTC CXADR CXCL1 CXCL5 CYB561A3 CYB5R5 CYC1 CYCS CYLD CYP24A1 CYP2S1 CYP4V2 DACT2 DAG1 DAPK1 DAPK2 DARS1 DBF4B DBN1 DCAF16 DCP1A DCPS DCTN6 DCUN1D1 DDAH2 DDI2 DDR1 DDRGK1 DDX39B DDX3X DDX3Y DDX41 DDX46 DDX49 DDX54 DDX6 DDX60L DEK DENND1A DENND1B DENND2B DENND3 DENND4C DENND5A DGKE DGKQ DGKZ DHCR7 DHODH DHX15 DHX34 DHX36 DIAPH2 DIS3L DLAT DMRTA1 DMTF1 DNAH5 DNAJA1 DNAJB2 DNAJC16 DNAJC21 DNAJC9 DNASE1 DNER DNM2 DOCK3 DOCK4 DOLPP1 DOP1A DORIP1 DPH7 DPP3 DPP7 DPP9 DPY19L3 DRC8 DSP DTL DTWD1 DTX3L DUSP12 DUSP23 DXO DYNC1I2 DYNLT1 E2F3 EBF4 ECE1 ECSIT EDC3 EDEM2 EDN1 EEA1 EED EEF1A2 EEF1AKMT2 EEF2KMT EFR3A EGLN1 EHD1 EHD4 EHF EID2 EID2B EIF2A EIF2AK2 EIF2AK3 EIF2AK4 EIF2B2 EIF2S2 EIF4EBP1 EIF4G1 EIPR1 ELF1 ELF3 ELFN2 ELMOD2 ELOVL2 ELOVL6 ELOVL7 ELP2 ELP4 EMC10 EMC7 EMC9 EMILIN2 ENGASE ENO3 ENOPH1 ENOSF1 EOMES EPAS1 EPB41L4A EPB41L5 EPC1 EPHA2 EPHB4 EPM2A EPN1 EPN2 EPS15L1 ERAP2 ERF ERGIC2 ERMARD ERO1B ERV3-1 ESCO1 ESCO2 ESD ESF1 ESYT1 ETV4 EVC2 EVPL EXO5 EXOC1 EXOC6B EXOSC1 EXOSC3 EXOSC6 EXT2 EYA3 EYA4 FAAP20 FADS2 FADS3 FAHD2A FAM110C FAM111A FAM120AOS FAM120C FAM13A FAM169A FAM171B FAM193A FAM216A FAM217B FAM222B FAM24B FAM32A FAM3C FAM50A FAM89A FANCB FANCG FANCI FARS2 FAS FASN FBN2 FBRS FBXL14 FBXL4 FBXO17 FBXO22 FBXO28 FBXO3 FBXO32 FBXO4 FBXO48 FBXW5 FBXW9 FCSK FDXR FEM1A FGA FGFR1OP2 FGFRL1 FGG FHIP2A FICD FIRRM FJX1 FKBP14 FKBP3 FLI1 FLNA FLRT3 FLVCR1 FLVCR2 FLYWCH1 FMNL1 FNBP4 FNIP2 FOXC1 FOXM1 FOXN3 FOXP1 FRMD3 FRMD4A FSCN1 FSD1L FSTL1 FSTL3 FURIN FUS FYB1 FZD1 FZD5 FZR1 G6PC3 G6PD GAA GAB1 GABBR1 GAK GALNT14 GALNT2 GAN GAS6 GATAD1 GATM GBP1 GCH1 GCN1 GDAP1 GDF15 GDI2 GEMIN5 GET3 GFER GFM1 GFOD2 GFPT2 GGA1 GGT5 GINS3 GJB2 GK5 GLCCI1 GLG1 GLI1 GLO1 GLRX GLS GM2A GMCL1 GMFB GMNN GMPPA GNA11 GNB4 GNG11 GNG4 GNL3 GOLGA8A GOLGB1 GOPC GORASP1 GOSR2 GPAA1 GPALPP1 GPATCH11 GPBP1 GPC1 GPCPD1 GPD2 GPN1 GPR135 GPR180 GPR27 GPR75 GPRC5A GPRC5C GPRIN1 GPRIN2 GPT2 GPX1 GPX4 GPX8 GRAMD1A GRIN2D GRINA GRK6 GRSF1 GSK3B GSN GTF2A1 GTF2E2 GTF2F2 GTF2H3 GTF3C6 GTSE1 GULP1 GYG2 GZF1 H1-0 H1-10 H1-2 H2AJ H2AX H2BC5 HAGH HARBI1 HAS2 HAS3 HAT1 HAUS3 HAVCR1 HBP1 HCFC1 HCFC1R1 HDAC1 HDAC4 HDAC7 HDDC3 HDGFL3 HDX HEATR3 HECTD4 HERC5 HEXD HHEX HID1 HIF1A HIP1 HK2 HLA-B HLA-F HMGA2 HMGB2 HMGCL HMGCS1 HMGXB3 HMGXB4 HNF1B HNRNPA1L3 HNRNPC HNRNPH2 HNRNPH3 HNRNPLL HOXA5 HP1BP3 HPGD HSD17B10 HSF1 HSF2 HSP90B1 HSPA1A HSPB8 HSPD1 HSPE1 HSPG2 HTRA2 HYKK HYOU1 IAH1 IARS2 ICA1 ID4 IDH3A IDI1 IDO1 IER3 IER3IP1 IFI44 IFI44L IFI6 IFIH1 IFIT1 IFIT2 IFITM3 IFRD1 IFT52 IGF2R IGFBP2 IGFBP3 IGFBP4 IGFL4 IK IKZF2 IL15 IL18BP IL18R1 IL22RA1 IL32 ILRUN IMP4 IMPA1 IMPA2 IMPDH1 INF2 ING4 INHBB INO80E INPP1 INPP5E INPPL1 INSIG1 INSR INTS1 INTS6 INTS7 INTS8 INVS IPO7 IPPK IQGAP2 IQGAP3 IQSEC1 IRF2 IRF2BPL IRS2 ITGA3 ITGA6 ITGB5 ITM2C ITPKB ITPRIPL2 JADE2 JADE3 JAK2 JKAMP JMJD1C JRK KANK2 KANSL3 KAT2B KATNAL2 KATNB1 KATNIP KCNK6 KCNN4 KCNQ3 KCTD1 KCTD15 KCTD17 KCTD20 KCTD5 KDELR3 KDM2B KDM5D KHDC4 KIAA0319 KIAA1217 KIAA1328 KIAA1958 KIF12 KIF18B KIF20B KIF3C KIFC3 KIN KIRREL1 KIRREL3 KLF10 KLF5 KLF6 KLHDC2 KLHL20 KLHL21 KLHL22 KLHL27 KMT2B KMT2D KMT5A KPNA4 KPNA5 KRAS KRI1 KRT10 KRT7 KSR1 L2HGDH LACC1 LAMA5 LANCL1 LAP3 LARP1 LARP4 LASP1 LBHD1 LCOR LCORL LDAH LDLRAP1 LDOC1 LEMD2 LEMD3 LETMD1 LFNG LGALS3 LGMN LHFPL2 LIAS LIFR LIMA1 LIMK1 LLGL1 LLPH LMBR1 LMO7 LNPEP LONP1 LONRF2 LOXL2 LPCAT4 LPGAT1 LRATD2 LRFN1 LRIF1 LRIG1 LRP1 LRP10 LRP5 LRP8 LRRC14 LRRC37B LRRC41 LRRIQ1 LRRK2 LRWD1 LSM10 LSM4 LSM7 LTB4R2 LTBP4 LTBR LYAR LYPLA1 LYSMD3 LYSMD4 LYST MAD2L1 MAGEE1 MAGOH MAGOHB MAIP1 MALT1 MAN2A1 MAN2B1 MAP1B MAP1S MAP2K3 MAP2K6 MAP3K12 MAP4 MAP7D2 MAP9 MAPK1IP1L MAPK8 MAPKAPK3 MARCHF9 MARF1 MARVELD1 MAST2 MASTL MATR3 MAU2 MBD3 MBNL1 MBOAT7 MCL1 MCM5 MCTS1 MDM4 ME1 ME2 MEAF6 MECR MED12 MED12L MED13 MED22 MED23 MED24 MED25 MED29 MEF2D MEGF6 MEGF9 MEPCE METAP1 METTL15 METTL18 METTL25 METTL26 METTL2B MEX3B MEX3D MFF MGAT2 MGAT4A MGAT4B MGAT5 MIB2 MICAL2 MICB MIDN MIEF2 MIGA1 MIGA2 MINK1 MINPP1 MIPOL1 MIS18A MISP MKNK2 MKRN3 MLEC MLKL MLLT1 MLLT3 MLX MMP15 MMP24 MMS22L MNX1 MOB1A MOB1B MOB2 MORC3 MPHOSPH8 MPP2 MPP3 MPPE1 MPRIP MRC2 MRFAP1L1 MRNIP MRPL15 MRPL22 MRPL30 MRPL34 MRPL36 MRPL42 MRPL48 MRPL52 MRPL54 MRPS12 MRPS17 MRPS25 MRPS33 MRPS34 MRTFA MSANTD4 MSH3 MSL1 MT-ATP6 MT-ATP8 MT-ND3 MT-ND4L MT-ND6 MTA1 MTARC2 MTERF3 MTF2 MTFR1 MTHFD2L MTMR11 MTNAP1 MTOR MTRFR MTSS2 MTURN MUC13 MUC5AC MUC5B MUL1 MX2 MYBL1 MYC MYEF2 MYH15 MYH9 MYL12A MYL6 MYO10 MYO1C MYORG N4BP2 N4BP2L2 NAA20 NAA60 NACA NACC1 NACC2 NAGPA NALCN NAMPT NAT1 NAT14 NAV2 NAXE NBEAL1 NBEAL2 NBN NCALD NCAPG NCAPH NCBP2AS2 NCEH1 NCKIPSD NCOA6 NCOA7 NCOR2 NDE1 NDOR1 NDUFA2 NDUFAF5 NDUFB9 NDUFS4 NECAP2 NECTIN2 NEDD8 NEIL2 NEK4 NEK7 NELFB NEMF NEURL4 NF2 NFATC2IP NFE2L2 NFE2L3 NFKBIA NFXL1 NGEF NGRN NHERF1 NHERF2 NID2 NINL NIT2 NKAPD1 NKRF NKX2-5 NMRAL1 NNMT NNT NOB1 NOD1 NOL11 NOP56 NOSIP NPAT NPC2 NPEPPS NPHP1 NPHP4 NPM1 NPNT NR3C1 NREP NRG1 NRIP1 NRP2 NSA2 NSD1 NSF NSMCE3 NSUN3 NT5C2 NT5C3A NT5DC1 NTAQ1 NUAK2 NUB1 NUDCD1 NUDCD3 NUDT1 NUDT12 NUDT14 NUDT2 NUDT21 NUDT7 NUF2 NUMBL NUP205 NUP214 NUP50 NUP54 NUP62 NUP62CL NUP93 NUS1 OAS1 OAS2 OBI1 OBSL1 OCIAD1 ODC1 ODF2L OGFR OIP5 OPTN ORAI2 ORC2 ORC4 OSBPL8 OSGEPL1 OSGIN2 OSMR OTUD3 P3H1 P4HA1 PABIR1 PABIR2 PABPC1L PACRGL PACSIN2 PADI2 PAFAH1B2 PAK4 PALS1 PAM PAPLN PAPOLA PAQR5 PARD3B PARP10 PARP9 PATL1 PAX9 PAXBP1 PBX1 PC PCBD1 PCDHA4 PCED1B PCGF1 PCGF5 PCIF1 PCM1 PCMTD1 PCSK7 PDCD4 PDCD5 PDCL PDE12 PDE4DIP PDGFRL PDIA6 PDK3 PDK4 PDLIM7 PDP1 PDRG1 PDSS1 PEAK1 PELI3 PFAS PFKFB3 PFKL PGBD2 PGGT1B PHACTR4 PHB1 PHB2 PHF23 PHKA1 PHLDA2 PHLPP1 PHYKPL PI4K2B PIAS1 PIAS2 PICALM PIF1 PIK3CB PIK3CD PIM1 PIM2 PIM3 PIN1 PINK1 PIP4K2C PKD1 PLA2G15 PLAU PLCD3 PLCH1 PLCL2 PLD3 PLEC PLEKHA3 PLEKHA8 PLEKHF2 PLEKHG4 PLEKHG5 PLEKHH3 PLEKHM3 PLEKHO1 PLGRKT PLK2 PLK3 PLOD2 PLP2 PLPBP PLPP2 PLS1 PLSCR1 PLXNA3 PLXNB2 PMAIP1 PMEPA1 PMS2 PMVK PNISR PNKP PNMA1 PNMA2 PNP PNPT1 POFUT3 POFUT4 POLE4 POLG POLI POLR1G POLR1H POLR2C POLR2F POLR3H POLR3K POM121C POMK PON2 PORCN PPA1 PPA2 PPIA PPIF PPIL3 PPM1B PPM1K PPM1M PPP1CA PPP1R12A PPP1R14B PPP1R2 PPP1R35 PPP1R8 PPP1R9B PPP2R1A PPP2R2A PPP2R5A PPP4C PPP4R2 PPP6R1 PPTC7 PRADC1 PRAG1 PRDM15 PRDM2 PRELID3A PREPL PRIM2 PRKAB1 PRKACA PRKACB PRKAG2 PRKCA PRKCI PRKD3 PRKRA PRMT1 PROSER2 PROX1 PRPF38B PRPF40A PRPF6 PRPF8 PRPSAP1 PRR12 PRR15 PRRC1 PRRC2A PRRG1 PRTG PSAP PSMA1 PSMA3 PSMA4 PSMA5 PSMB4 PSMC1 PSMD6 PSMG1 PSMG3 PTBP2 PTCD2 PTGES2 PTGFRN PTPMT1 PTPN1 PTPN23 PTPN4 PTPN9 PTPRF PTPRS PTRH2 PTS PTX3 PURB PUS1 PUS10 PUS3 PWWP3A PXN PYGB PYGL PYGO1 QARS1 QRICH1 QSER1 QSOX2 RAB13 RAB22A RAB33B RAB39A RAB3B RAB3GAP2 RAB5IF RABEP1 RABGAP1 RABIF RAD23A RAD54L2 RAI1 RALA RALB RAP1A RAP2C RAPH1 RARS1 RASAL2 RASEF RASGRF2 RASGRP3 RASSF2 RASSF7 RAVER1 RAVER2 RBBP8 RBIS RBM10 RBM20 RBM26 RBM28 RBM3 RBM42 RBM48 RBM5 RBM6 RBMS1 RBSN RCBTB1 REEP3 RELCH RELT RERE RET REXO1 RFK RFWD3 RFX5 RGS12 RGS3 RHBDD1 RHBDD2 RHBDD3 RHOB RHOC RHOF RHOT1 RIC3 RIOK1 RIOK2 RIPK1 RLIG1 RMI1 RMI2 RNF113A RNF114 RNF138 RNF144A RNF150 RNF166 RNF19A RNF19B RNF213 RNF220 RNF24 RNF43 RNF44 RNF6 RNFT2 RNH1 ROBO1 ROCK2 ROR1 RP2 RPA3 RPAP3 RPF1 RPF2 RPL21 RPL26 RPL28 RPL31 RPL36 RPL8 RPLP1 RPP25L RPRD1B RPRD2 RPS2 RPS3A RPS5 RPS6KA4 RPS6KC1 RPS8 RPS9 RRAGC RRAS RRM2B RRP1 RRS1 RSAD1 RSAD2 RSKR RSPRY1 RTF1 RTF2 RTKN2 RTL8A RTN4 RTN4IP1 RTRAF RTTN RUBCN RUMY2 RUNDC1 RUSC1 RUSC2 RWDD4 RXRA S100A10 S1PR3 SACK1D SACK1G SACK1H SACM1L SAMD1 SAMD8 SAMD9 SAP130 SAPCD2 SAT1 SBF1 SCAF11 SCAMP3 SCAP SCARB2 SCLT1 SCN1B SCP2 SCRIB SCRN2 SCYL2 SDC1 SDC2 SDC3 SDSL SEC31A SEC61G SECISBP2 SEL1L SEL1L3 SELENOI SELENON SELENOS SELENOT SEMA3A SEMA3C SEMA3F SEMA4B SEMA7A SENP6 SENP7 SEPSECS SERPINE1 SERTAD4 SETD3 SETX SF1 SF3A2 SF3B1 SFN SFT2D2 SFXN3 SGO2 SGSM2 SGTA SH2D3A SH3BP4 SH3BP5 SH3GLB1 SH3PXD2A SH3PXD2B SHARPIN SHCBP1 SHKBP1 SHLD3 SHOX2 SIDT2 SIGMAR1 SIK2 SIK3 SIL1 SIPA1L1 SIPA1L3 SIX1 SIX5 SKA2 SKIC3 SKIC8 SKIDA1 SKP1 SLC12A2 SLC16A13 SLC16A4 SLC16A5 SLC18B1 SLC22A17 SLC22A5 SLC25A1 SLC25A11 SLC25A25 SLC25A28 SLC25A29 SLC25A40 SLC26A6 SLC27A4 SLC29A3 SLC29A4 SLC2A3 SLC30A1 SLC30A4 SLC35A2 SLC35B2 SLC35C1 SLC35E2B SLC35G1 SLC36A4 SLC37A1 SLC37A3 SLC38A1 SLC38A2 SLC39A6 SLC46A1 SLC47A1 SLC48A1 SLC4A4 SLC4A8 SLC5A3 SLC60A2 SLC6A15 SLC6A6 SLC6A8 SLC6A9 SLC75A1 SLC7A1 SLC7A2 SLC7A5 SLC7A6OS SLC7A7 SLC9A2 SLC9A7 SLFN13 SLIRP SLPI SLTM SLX4 SMAD1 SMAD5 SMAD6 SMARCA5 SMARCC2 SMC4 SMCHD1 SMIM14 SMIM30 SMPD1 SMPD4 SMS SMU1 SMURF2 SMYD3 SNAI2 SNAP25 SNPH SNRNP25 SNRNP40 SNRPA SNRPE SNRPG SNX2 SNX5 SNX8 SOAT1 SOCS2 SOD1 SOD2 SORBS1 SORCS2 SOS2 SOX12 SOX4 SOX9 SP100 SP110 SP2 SPAG9 SPATA6L SPATS2L SPCS3 SPG7 SPHK2 SPP1 SPPL2A SPRY2 SPSB2 SREK1 SRFBP1 SRSF11 SRSF4 SSNA1 ST3GAL1 ST7 ST8SIA4 STAG1 STAG2 STAMBP STARD3NL STARD4 STARD7 STAT1 STAT4 STEAP1 STEAP3 STIL STK3 STOX1 STRADA STRN STX16 STX18 STX1A STX2 STX5 STXBP1 STXBP4 SUCO SUMF1 SUMF2 SUMO1 SUN2 SURF6 SUSD5 SUV39H2 SWAP70 SYMPK SYNE1 SYNE2 SYNJ2BP SYT16 SYTL3 TAB3 TACC2 TAF1A TAF1B TAF8 TANGO2 TANGO6 TAOK2 TAP1 TAP2 TAPT1 TARBP1 TBC1D31 TBC1D32 TBCA TBK1 TBP TCAF1 TCEANC2 TCERG1 TCF4 TCHH TCIM TDP2 TDRD3 TDRD7 TDRP TEAD1 TEAD4 TEC TENM3 TENT5A TEPSIN TERF2 TESC TESK1 TEX9 TFG TFPI2 TGDS TGFB2 TGFBI TGFBR3 TGIF1 TGIF2 THAP2 THAP4 THBS1 THEM4 THOP1 THSD7A TIA1 TICAM1 TIMM10B TIMM17B TIMMDC1 TLCD1 TLE3 TLE4 TLN1 TLN2 TLR4 TM9SF2 TMED10 TMED4 TMED5 TMED7 TMEM101 TMEM106B TMEM123 TMEM126B TMEM128 TMEM134 TMEM138 TMEM141 TMEM143 TMEM144 TMEM147 TMEM14C TMEM164 TMEM184A TMEM184B TMEM209 TMEM219 TMEM237 TMEM245 TMEM263 TMEM47 TMEM63B TMEM87B TMEM94 TMLHE TMOD2 TMPPE TMX1 TNC TNFAIP3 TNFRSF9 TNFSF10 TNKS TNRC6C TNS3 TNS4 TOGARAM1 TOMM40 TONSL TOP1 TOP2B TOR1AIP1 TOX TP53I11 TP53INP2 TPD52 TPM3 TPM4 TRABD TRAF7 TRAFD1 TRAM2 TRIB3 TRIM14 TRIM24 TRIM26 TRIM28 TRIM35 TRIM38 TRIM5 TRIM66 TRIM69 TRIP4 TRIP6 TRMT11 TRMT1L TRMT44 TRNAU1AP TRPV1 TSC22D2 TSEN15 TSEN2 TSLIG3C TSNAX TSPAN14 TSPAN17 TSPO TSTD2 TTC12 TTC9C TTLL3 TTYH3 TUBA1B TUBA1C TUBA4A TUBB TUBD1 TUBG1 TUBGCP3 TUSC3 TUT4 TVP23C TWF1 TWF2 TYK2 TYMP UACA UAP1L1 UBA7 UBE2D1 UBE2E1 UBE2G2 UBE2K UBE2L6 UBE2S UBE2W UBE4A UBL3 UBLCP1 UBOX5 UBR2 UBTF UBXN2A UCK1 UCK2 UFD1 UFL1 UFSP2 UGCG UGP2 UHRF1 UHRF2 UNC13B UNC93B1 UNKL UPF1 UPP1 UQCC1 UQCC4 UQCRC1 UQCRH USF3 USO1 USP1 USP15 USP20 USP22 USP25 USP28 USP31 USP36 USP42 USP45 USP46 USP53 USP6NL USP9X UTP23 UVSSA UXS1 UXT VAC14 VASP VAV2 VCF1 VCPIP1 VLDLR VMA12 VMA21 VPS16 VPS25 VPS35L VPS41 VPS54 VPS9D1 WAC WAPL WARS1 WASF1 WASF2 WASHC2A WASHC4 WASL WDR17 WDR18 WDR24 WDR27 WDR33 WDR37 WDR45 WDR46 WDR53 WDR54 WDR59 WDR5B WDR73 WDR90 WFS1 WIPI2 WIZ WNK1 WRN WSB1 WWC1 WWC3 WWTR1 XAB2 XIAP XPNPEP1 XPNPEP3 XPO1 XRN1 YEATS2 YIPF5 YIPF6 YJU2 YJU2B YWHAH ZBED4 ZBTB1 ZBTB22 ZBTB48 ZC2HC1A ZC3H3 ZC3H4 ZC3H6 ZC3HAV1 ZC3HAV1L ZC3HC1 ZCCHC2 ZDBF2 ZDHHC17 ZDHHC20 ZDHHC7 ZEB1 ZEB2 ZFHX4 ZFP37 ZFX ZFYVE19 ZGRF1 ZKSCAN3 ZKSCAN4 ZMAT3 ZMPSTE24 ZMYND19 ZNF10 ZNF101 ZNF107 ZNF142 ZNF195 ZNF200 ZNF205 ZNF222 ZNF224 ZNF227 ZNF24 ZNF248 ZNF250 ZNF26 ZNF264 ZNF267 ZNF273 ZNF280D ZNF281 ZNF282 ZNF30 ZNF333 ZNF395 ZNF407 ZNF419 ZNF451 ZNF503 ZNF529 ZNF544 ZNF550 ZNF562 ZNF565 ZNF569 ZNF574 ZNF580 ZNF594 ZNF595 ZNF606 ZNF609 ZNF618 ZNF621 ZNF668 ZNF674 ZNF675 ZNF678 ZNF680 ZNF710 ZNF721 ZNF746 ZNF75A ZNF761 ZNF764 ZNF777 ZNF791 ZNF8 ZNF823 ZNRF3 ZSCAN20 ZSWIM6 ZSWIM9 ZWILCH
Column: jvi.00141-25-s0003.xlsx-Table_S2-Unnamed_1

Paper: PMC11998520
